Paper: PMC11228368 (part 1 of 2)
Gene lists read by software from the paper's tables and supplementary files (Rummagene). Names were converted to human gene symbols, whatever the organism studied; row order is not kept.

Column: mmc2.xlsx-B_Mem-M1
Genes (14): MT-CO1, MT-CO2, JMJD1C, MT-ATP8, MT-ND3, MT-ND4L, MT-ATP6, MT-CYB, MT-CO3, MT-ND2, MT-ND6, MT-ND1, MT-ND5, MT-ND4

Column: mmc2.xlsx-B_Mem-M2
Genes (21): IER2, CD83, KLF6, DUSP1, FOS, BTG1, JUN, UBC, TSC22D3, CXCR4, JUND, CD69, DDX5, EMP3, KLF2, EIF1, H3-3B, ZFP36, JUNB, RHOB, FOSB

Column: mmc2.xlsx-B_Mem-M3
Genes (17): ITGB1, ANXA2, S100A10, VIM, AHNAK, ATP5F1E, TAGLN2, LSP1, CRIP1, UCP2, COTL1, CRIP2, CLIC1, SH3BGRL3, CALM2, EMP3, LRRFIP1

Column: mmc2.xlsx-B_Mem-M4
Genes (20): HLA-DQB1, ZEB2, CD72, HLA-DQA2, HLA-DRB1, ITGB2, PTPRCAP, HLA-DPB1, HLA-DRB5, HLA-DRA, FCRL3, CYBA, LAPTM5, HLA-DQA1, CD74, HLA-DMA, HLA-DPA1, PSAP, RPS26, FGR

Column: mmc2.xlsx-B_Mem-M5
Genes (28): TMSB4X, SH3BGRL3, SLC25A5, OAZ1, CLIC1, PTPN6, LGALS1, CFL1, CD52, ARPC2, CD99, PFN1, PPIA, NME1-NME2, LCP1, ACTG1, ARPC3, SUB1, RAC2, LIMD2, ARHGDIB, ARPC1B, CNN2, ACTB, JCHAIN, CORO1A, COTL1, GAPDH

Column: mmc2.xlsx-B_Mem-M6
Genes (27): CIB1, OAZ1, IRF1, UBE2J1, PSMB9, RPS11, UBC, FTL, HLA-E, HLA-B, PSME1, HLA-DQA2, LGALS1, JCHAIN, EMP3, PSME2, S100A4, FXYD5, STAT1, HLA-C, HLA-DRB5, B2M, PTMA, CYBA, HLA-A, S100A6, FTH1

Column: mmc2.xlsx-B_Mem-M7
Genes (40): RPS3A, RPL21, RPLP2, RPL31, ATP5F1E, UBA52, RPL35A, RPS20, RPS23, RPS15, RPL34, RPL23A, RPL26, RPS28, RPL22, FAU, RPS27, RPL36, RPS26, RPL5, MT-ND3, RPL39, RPL37, RPS27A, RPS15A, RPL38, RPS25, RPS29, RPS24, RPL37A, RPL27, RPL32, RPL41, RPL36A, RPL24, RPS21, RPL30, RPL35, RPS13, PFDN5

Column: mmc2.xlsx-B_Mem-M8
Genes (31): RPS6, RPLP2, RPS16, RPL9, RPS20, RPL14, RPL13A, EEF1G, EEF1A1, RPL27, RPL35, RPL23A, EEF1B2, MT-ATP6, RPL27A, TPT1, RPL15, RPS9, RPL3, RPL21, RPL13, RPS25, EEF2, RPL17, RPS2, RPS18, RPS11, RPL7, UBA52, RPL4, RPS10

Column: mmc2.xlsx-B_Mem-M9
Genes (26): CYBA, HLA-DMA, MS4A1, CLEC2D, CD72, ITGB2, CD19, CD74, ZEB2, FCRL3, PPP1R14A, RHOB, CD79B, FCRLA, GDI2, HLA-E, PSAP, ADK, DAPP1, HLA-DRB1, CD79A, RPS26, LAPTM5, EMP3, FGR, TSPAN3

Column: mmc2.xlsx-B_Mem-M10
Genes (14): PNRC1, FTH1, NFKBIA, TXNIP, HLA-E, ZFP36L2, H3-3B, SELL, BTG1, FTL, ZFP36L1, PTMA, CXCR4, SMAP2

Column: mmc2.xlsx-B_Mem-M11
Genes (24): VIM, JCHAIN, EMP3, SERF2, SELL, TMSB10, RASGRP2, ITGB1, ISG20, CLIC1, MYL12A, CD79A, SH3BGRL3, UBE2J1, TLE5, H3-3A, PTPRCAP, S100A4, CYBA, PPIA, CD52, LIMD2, S100A6, ARHGDIB

Column: mmc2.xlsx-B_Mem-M12
Genes (37): EEF1A1, RPL21, RPS16, RPS18, RPSA, RPS11, RPL23, RPL13A, RPL18A, RPL7, RPL3, RPS9, RPL10A, RPS8, RPL28, RPS20, RPL5, TPT1, RPS19, RPL13, RPL17, RPS10, RPL12, RPL9, HSP90AB1, MT-ATP6, EEF1D, RPL23A, RPL6, RPS27A, RPL26, RPS6, RPL8, RPL35, RPS3A, RPS7, RPL15

Column: mmc2.xlsx-B_Mem-M13
Genes (57): ITGB1, ADAM28, DAPP1, PSAP, CD19, GPCPD1, STX7, MEF2C, MS4A1, FCRL5, ITGB2, HNRNPA2B1, PIKFYVE, PTPRC, SH3BGRL3, ARPC2, OGA, CYTH4, SFPQ, BANK1, ATP5F1E, SERF2, REL, ANKRD44, MYL6, ZBTB1, DBNL, RALGPS2, CIB1, FCRL2, DDX17, OAZ1, ITSN2, LILRB1, SLC38A1, STK17B, TMSB4X, ZNF331, SF1, EML4, PLEK, MEF2A, SRRM2, TSPAN3, TTN, CSK, FCRL3, PPIA, EP300, HSPA8, BACH2, ZEB2, CD99, FTH1, MAP3K2, FUS, ANKRD12

Column: mmc2.xlsx-B_Mem-M14
Genes (33): TPT1, RPS10, RPLP0, TOMM7, UQCRB, PDE4D, RPS25, SMAP2, RPS24, RPL3, RPS18, RPLP1, RPS3, RPL27A, IRF1, EEF1A1, RPL9, NME1-NME2, RPL31, RPS23, RPSA, SLC25A6, RPL27, EEF2, RPL4, RPL7, EEF1B2, RPS2, RPS12, RPS14, RPL7A, EEF1G, RPS8

Column: mmc2.xlsx-B_Mem-M15
Genes (30): RPS3A, RPL15, TOMM7, RPSA, PNRC1, RPL3, EEF1A1, PTMA, RPL7A, FTL, HMGN2, RPS8, RPS3, RPLP0, TPT1, EEF1D, FTH1, RPL13, RPS10, RPS27A, RPL4, RPL9, RPL7, H3-3B, FAU, NPM1, NOP53, EEF1G, EEF1B2, PFDN5

Column: mmc2.xlsx-B_Mem-M16
Genes (33): RPS4X, RPL35A, RPS25, RACK1, RPL23A, RPL36, RPS26, RPS13, RPS23, RPS24, RPL37, FAU, RPL30, RPL22, COMMD6, RPL37A, RPS21, RPL5, RPS8, RPS15, RPL19, RPS15A, RPL14, RPL11, NACA, RPL27A, RPL34, RPL32, RPS16, RPL39, RPS7, RPL38, RPL12

Column: mmc2.xlsx-B_Mem-M17
Genes (72): RPS2, EEF1A1, RPS26, FAU, HSP90AB1, RPS5, RPS3, RPL13, RPS24, RPS10, RPL35, NPM1, RPL7, SLC25A6, FTL, PTPRCAP, RPL15, RPS13, BTG1, ATP5MC2, UBA52, RPL10, RPSA, NACA, RPL9, RPS6, RPL28, EEF1B2, RPL6, RPL18, RPS15A, RPL21, RPL8, RPS23, RPL17, PABPC1, RPL26, HLA-DQA2, RPS27A, RPL22, RACK1, RPL19, RPS12, PFDN5, RPLP1, RPL11, RPS7, RPS15, RPS18, EEF1D, RPL14, COX4I1, RPS4X, RPS14, EEF1G, RPS19, EEF2, HLA-DRB5, PPDPF, RPL24, RPL29, RPS3A, RPL12, RPL18A, RPL32, RPL7A, RPLP0, RPL5, RPS8, RPS9, HNRNPA1, RPL10A

Column: mmc2.xlsx-B_Naive-M1; mmc2.xlsx-CD4_CM-M2; mmc2.xlsx-CD4_EM-M1; mmc2.xlsx-CD4_Naive-M3; mmc2.xlsx-CD8_CM-M1; and 5 more
Genes (13): MT-ND6, MT-ATP6, MT-ND1, MT-ND5, MT-ND4, MT-ND4L, MT-CYB, MT-CO3, MT-CO1, MT-CO2, MT-ATP8, MT-ND3, MT-ND2

Column: mmc2.xlsx-B_Naive-M2
Genes (15): HLA-DRB5, HLA-DPB1, CD74, HLA-DQB1, EEF1D, CYBA, HLA-DRA, LAPTM5, LTB, PTPRCAP, HLA-DRB1, HLA-DMA, RPS26, HLA-DQA1, HLA-DPA1

Column: mmc2.xlsx-B_Naive-M3
Genes (16): H3-3B, TXNIP, JUNB, LAPTM5, EIF1, CD69, TSC22D3, FOS, ZFP36L2, JUND, IL4R, KLF2, CXCR4, BTG1, DUSP1, JUN

Column: mmc2.xlsx-B_Naive-M4
Genes (16): CORO1A, CYBA, RPS24, SH3BGRL3, ACTB, LCP1, ARPC1B, PFN1, TMSB4X, RAC2, ACTG1, NCF1, FTH1, PTMA, MS4A1, CFL1

Column: mmc2.xlsx-B_Naive-M5
Genes (12): LTB, H3-3A, RPS24, TLE5, TMSB10, TCL1A, PTMA, CD52, H3-3B, CD79A, CD37, CYBA

Column: mmc2.xlsx-B_Naive-M6
Genes (38): RPL35A, RPL31, RPL34, RPL30, RPL21, RPL35, RPS13, FAU, RPS23, RPS29, RPS7, RPL36, PFDN5, RPS25, RPL37A, RPS21, RPL28, RPL32, RPLP2, RPL37, RPS27A, RPL39, RPS15, RPL12, RPL41, RPL27A, RPL23A, RPS14, RPL26, RPL29, RPL13A, RPL27, RPS28, RPS27, RPS26, RPL22, RPS15A, RPL38

Column: mmc2.xlsx-B_Naive-M7
Genes (12): STAT1, B2M, HLA-DQA2, LTB, PSME1, CD37, HLA-A, HLA-C, HLA-DRB5, PSMB9, HLA-B, HLA-E

Column: mmc2.xlsx-B_Naive-M8
Genes (32): UVRAG, RSRP1, SCAF11, PARP14, FUS, SMCHD1, CD83, ARGLU1, IRF1, MAP3K1, RIPOR2, SP100, TTN, FCRL5, SRRM2, TMEM131L, UTRN, BANK1, MYCBP2, BACH2, ANKRD12, CCNL1, PTPRC, VPS13C, ANKRD44, STX7, DDX17, RALGPS2, RESF1, AFF3, SRSF11, MS4A1

Column: mmc2.xlsx-B_Naive-M9
Genes (16): GPX1, MYL6, PPIB, H2AC6, H3-3A, TMSB4X, CRIP1, TXNDC5, SSR4, MYL12A, JCHAIN, MZB1, HSP90B1, SH3BGRL3, GNAS, CALM3

Column: mmc2.xlsx-B_Naive-M10
Genes (39): RPL21, RPLP2, EEF1G, RPS11, EEF1A1, RPS3, RPS16, RPS19, RPL4, RPL27A, RPS10, RPS20, RPS25, RPL10A, RPS5, RPS6, RPS3A, RPS9, RPL31, TMSB4X, RPL26, RPS2, RPS23, RPL13A, RPL15, RPL23A, RPL35, RPL3, RPL13, TPT1, RPL8, RPL9, RPS18, RPS4X, RPL6, RPS14, RPL17, RPS27A, RPSA

Column: mmc2.xlsx-B_Naive-M11
Genes (31): RPS27A, RPL35A, RPS25, RPS26, RPL18A, RPL5, RPL32, RACK1, RPS15, RPL19, RPL14, RPS7, RPL12, RPL30, RPL9, RPS15A, RPS14, RPS19, EEF1G, RPS13, RPL22, RPL24, RPL11, RPL28, RPL18, FAU, RPS23, RPS9, RPL26, RPS3A, RPL21

Column: mmc2.xlsx-B_Naive-M12
Genes (8): RPL8, RPS26, RPS5, HLA-DQA2, RPS2, RPS14, RPL14, HLA-DRB5

Column: mmc2.xlsx-B_Naive-M13
Genes (52): RPLP1, RPS5, EEF1A1, RPL18, RPS3, RPS24, RPL6, HLA-DRB5, RPS10, EEF1B2, RACK1, RPL24, RPS12, RPS8, RPS9, HLA-DQA2, RPL28, RPS23, RPL15, RPL10, RPS15, RPS4X, RPL17, RPL13, RPL9, RPL8, RPL3, RPL35, RPL18A, RPS26, TXNIP, RPSA, RPL5, EEF2, RPL19, RPS27A, RPL14, RPL10A, RPS6, RPL22, RPL7A, RPS18, RPS7, RPS13, RPL29, RPL12, RPS19, RPLP2, NACA, RPS2, RPS3A, RPLP0

Column: mmc2.xlsx-B_Naive-M14
Genes (44): RPL15, RPS18, NACA, RPS12, UBA52, RPL12, RACK1, RPS3A, RPL5, RPS3, RPL29, RPLP0, RPL19, RPS8, RPL10, RPL13, RPL11, RPL18A, RPL30, RPS14, RPS24, RPL32, RPS7, EEF1D, RPS4X, RPS5, RPL18, EEF1B2, RPL3, RPL14, RPL6, FAU, RPLP1, RPS10, RPL7A, RPS13, RPS9, RPL26, RPS19, RPL10A, RPS15, RPS2, RPL8, RPL28

Column: mmc2.xlsx-B_Naive_Intermediate-M1
Genes (14): MT-ATP8, MT-CYB, MT-ND4L, MT-ND5, MT-ND4, MT-ATP6, MT-CO2, MS4A1, MT-CO3, MT-CO1, MT-ND3, MT-ND2, MT-ND1, MT-ND6

Column: mmc2.xlsx-B_Naive_Intermediate-M2
Genes (17): CD79A, CD37, HLA-DQA1, BTG1, HLA-DQB1, PTPRC, HLA-DPB1, CD79B, LAPTM5, HLA-DRB1, HLA-DPA1, HLA-DRB5, CD74, MS4A1, TCL1A, HLA-DRA, CYBA

Column: mmc2.xlsx-B_Naive_Intermediate-M3
Genes (34): RPL10A, RPS18, RPL13, RPS3A, RPS19, TPT1, RPS20, RPS6, RPS15, RPL35, RPL15, RPLP2, RPS23, RPL27A, RPL13A, TMSB4X, RPL27, RPL17, RPS9, RPS2, RPS11, RPL23A, RPL21, RPL9, RPL36, RPS5, RPS16, RPL26, NACA, RPL7, RPS25, RPL14, RPL3, FTL

Column: mmc2.xlsx-B_Naive_Intermediate-M4
Genes (35): RPL23A, UBA52, RPS27, RPL37A, RPS24, RPS26, RPS13, RPL32, RPS25, RPL35A, RPLP2, RPL37, RPL34, RPL41, RPL24, RPL22, CD52, RPS21, RPS19, RPL38, RPS14, RPL27, RPL36, RPL39, RPL26, TMSB4X, RPL28, RPS29, RPS15A, RPS23, PFDN5, RPL35, RPL21, RPL30, RPS28

Column: mmc2.xlsx-B_Naive_Intermediate-M5
Genes (12): HLA-B, UBC, HLA-F, VIM, HLA-E, B2M, COTL1, CD79A, EEF2, HLA-C, HLA-A, LTB

Column: mmc2.xlsx-B_Naive_Intermediate-M6
Genes (43): RPS2, EEF2, GAPDH, RPL29, RPL18, RPL5, SLC25A6, RPL14, RPL32, RPSA, RPLP2, RPL22, RPS16, FAU, RPL11, RACK1, NACA, RPLP1, RPL13A, PPIA, RPL10A, EEF1B2, RPS12, EEF1G, RPS15A, RPS4X, RPL30, RPL4, RPS10, RPS3A, RPL7A, RPS26, RPS8, RPL28, RPL24, RPL6, EEF1A1, RPS27A, RPS3, RPS14, RPS25, RPLP0, RPL35A

Column: mmc2.xlsx-B_Naive_Intermediate-M7
Genes (13): CD69, JUNB, CD55, TXNIP, CD83, FOS, BTG1, JUND, CXCR4, TSC22D3, DUSP1, KLF2, JUN

Column: mmc2.xlsx-B_Naive_Intermediate-M8
Genes (38): PRKCB, BANK1, BCLAF1, SF3B1, PNN, ARGLU1, PARP15, RESF1, PPP3CA, EEF1D, NKTR, SF1, N4BP2L2, OGA, AHNAK, CEP350, SLC25A6, TTN, RAB3GAP2, RALGPS2, PNISR, SRSF11, MTSS1, RPL10, CHD2, RSRP1, DDX17, FUS, CCNL1, ATRX, MS4A1, LUC7L3, ATP2B1, ANKRD12, KLF6, BLK, FOSB, RPL7A

Column: mmc2.xlsx-B_Naive_Intermediate-M9
Genes (55): RPSA, RPLP1, RPS14, RPL30, RPS24, RPS11, RPS19, TMSB10, RPL5, RPS13, RPL19, RPL11, FAU, RPL10, RPS27A, RPS5, RPL32, RPS2, RPL7, BTF3, RPL22, EEF1B2, RPS15, EEF1D, RPLP0, RPL8, NACA, RPS3A, RPL18, HLA-DRB5, FTH1, RPL7A, RPL18A, RPL17, RPS8, TXNIP, RPL15, RPL13, RPS26, RPS23, RPL28, RPL24, RACK1, RPL29, RPS3, RPL12, RPL26, RPL14, RPL6, EEF1A1, RPS7, RPS4X, RPS12, RPS15A, RPS10

Column: mmc2.xlsx-B_Naive_Intermediate-M10
Genes (32): RPL39, FAU, RPS26, RPL17, RPL7A, RPL10A, RPL12, RPS15, RPS12, RPS24, RPLP2, RPL26, RPL6, RPLP1, RPL32, RPS15A, RPS13, RPL28, RPLP0, NACA, RPS3A, RPS16, RPL22, RPL30, RPS8, RPS21, RPL34, RPS28, RPL18, RPL35A, RPS27A, RPL36

Column: mmc2.xlsx-B_Naive_Intermediate-M11
Genes (31): RPL21, RPS27A, NACA, RPS9, RPS18, RPS28, RPL17, PTMA, RPS26, RPS6, RPL15, RPS25, RPS3A, RPL13A, RPL9, RPL30, RPS11, RPL22, TPT1, RPL26, RPLP2, RPS19, RPL32, RPS24, RPS7, RPS14, RPL24, RPS16, RPS15A, RPS15, RPS23

Column: mmc2.xlsx-CD4_CM-M1
Genes (16): COTL1, PPIA, ACTB, MYL6, CLIC1, RAC2, LCP1, ARPC1B, CORO1A, PFN1, TUBA1B, ACTG1, CFL1, CNN2, GAPDH, ARPC2

Column: mmc2.xlsx-CD4_CM-M3
Genes (20): PLP2, CRIP1, TMSB10, RPS19, CALM1, S100A11, MYH9, TAGLN2, S100A10, S100A6, VIM, FXYD5, SH3BGRL3, IL32, ANXA1, ANXA2, LGALS1, EMP3, S100A4, AHNAK

Column: mmc2.xlsx-CD4_CM-M4
Genes (21): SLC2A3, ZFP36, DNAJB1, JUNB, DUSP1, TSC22D3, CXCR4, IER2, CD69, ZFP36L2, BTG1, JUN, NFKBIA, FOS, IL7R, JUND, TNFAIP3, TXNIP, KLF2, EIF1, KLF6

Column: mmc2.xlsx-CD4_CM-M5
Genes (16): TXNIP, ZFP36L2, SMDT1, TSC22D3, KLF6, IER2, RPS10, ZFP36, RPS26, EIF1, BTG1, KLF2, IL7R, CXCR4, JUNB, JUND

Column: mmc2.xlsx-CD4_CM-M6
Genes (15): ARHGDIB, TMSB10, SERF2, RAC2, UCP2, CD52, FYB1, PTMA, CD3D, ATP5F1E, GMFG, TCF7, LIMD2, TMSB4X, TLE5

Column: mmc2.xlsx-CD4_CM-M7
Genes (30): LTB, PSME1, MYL12A, ITM2B, CD99, IRF1, GSTK1, CYBA, LY6E, FXYD5, HLA-B, TXNIP, IFITM1, EMP3, HLA-C, IL2RG, S100A11, GZMK, PTPRCAP, HLA-E, CD74, HLA-A, BTG1, IL32, UBC, CCL5, PPDPF, STAT1, IL7R, B2M

Column: mmc2.xlsx-CD4_CM-M8
Genes (34): RPL27A, RPS15A, RPS24, RPS29, RPL38, RPL35A, RPS15, RPS28, RPS27, RPL30, RPL12, RPL11, RPL14, TOMM7, RPL24, RPL23A, RPL39, RPS25, RPL34, RPS21, RPL28, RPL31, RPS13, RPLP2, RPL36, RPL36A, RPL35, RPL37A, RPL26, RPS14, RPL37, RPL22, RPS23, RPL41

Column: mmc2.xlsx-CD4_CM-M9
Genes (15): CCR7, PTPRC, RSRP1, PNISR, MBNL1, CCNL1, SMCHD1, RESF1, ANKRD12, ARGLU1, N4BP2L2, H1-4, DDX17, INPP4B, FUS

Column: mmc2.xlsx-CD4_CM-M10
Genes (34): RPS5, TPT1, UBA52, RPL13, RPS25, RPLP2, RPS27A, RPL27, RPL23A, RPL35, RPL15, RPL21, RPL7, RPL4, RPL10A, RPL3, RPS2, RPS16, RACK1, RPL13A, EEF1G, RPL27A, RPS19, RPS18, RPS11, EEF2, RPL9, RPS9, RPL26, RPS20, RPL18A, EEF1A1, RPS6, RPL17

Column: mmc2.xlsx-CD4_CM-M11
Genes (12): IFITM1, PSMB9, IRF1, IFI6, MX1, HLA-E, LY6E, STAT1, GBP1, IFITM2, ISG15, GBP5

Column: mmc2.xlsx-CD4_CM-M12
Genes (38): RPS12, RPL28, RPL18A, RPL9, RPL6, RPL12, EIF3L, RPS25, KLRB1, RPS8, RPL15, RPS7, LDHB, EEF1D, RPS15, RPL5, EEF1G, RPS4X, RPL13A, RPL26, RACK1, RPLP1, EEF1A1, RPSA, RPS10, RPS19, RPS2, RPL7, EEF2, HNRNPA1, BTF3, RPL17, RPLP0, RPS26, RPS23, RPL35, RPS9, RPL29

Column: mmc2.xlsx-CD4_CM-M13
Genes (40): RPL11, RPS3, RPSA, RPS15, RPLP0, RPS5, RPL10, RPS8, RPL6, RPS4X, RPL30, RPL18, RPS7, RPL14, NACA, RACK1, RPL19, RPS14, RPL12, RPL22, FAU, RPS23, RPL5, RPS3A, RPL7A, EEF1B2, RPL13, FXYD5, RPL28, RPS13, EEF1D, RPS2, RPL18A, RPL29, RPLP1, RPS10, RPL8, RPS26, RPS4Y1, RPL32

Column: mmc2.xlsx-CD4_CM-M14
Genes (57): RPS3A, RPL35, RPS14, RPL7A, RPL28, RPL36, RPL32, RPL21, RPL8, RPL29, RPL24, RPS24, RPL11, EEF1B2, RPS10, RPL39, RPL9, RPL6, RPS12, RPLP1, RPS26, UBA52, RPL12, RPL5, NACA, RPS4X, RPL35A, RPS19, RPS5, RPS27A, RPL17, RPL23A, RPL7, RPS15A, RPL3, C12orf57, RPS25, RPS13, RPS7, FAU, RPL13, RPL10A, RPLP2, RPSA, RPS3, RPL19, RPL26, RPS9, RPL22, RPL30, RPL14, RPS15, RPL34, PFDN5, RPS23, RPLP0, RPS8

Column: mmc2.xlsx-CD4_EM-M2
Genes (17): MYL12A, PFN1, SH3BGRL3, ARHGDIB, CORO1A, LCP1, ACTB, PTPRCAP, RAC2, ARPC1B, CNN2, CLIC1, GAPDH, CFL1, MYL6, ACTG1, ARPC2

Column: mmc2.xlsx-CD4_EM-M3
Genes (23): H3-3B, JUN, KLF2, IER2, DNAJB1, CD69, TSC22D3, EIF1, KLF6, JUNB, JUND, BTG1, ANXA1, NFKBIA, IL7R, ZFP36, ZFP36L2, TNFAIP3, TXNIP, FOS, DUSP1, ARHGAP15, CXCR4

Column: mmc2.xlsx-CD4_EM-M4
Genes (38): RPL39, RPL21, RPL28, RPL35A, RPL12, RPS15, FAU, RPL37A, RPS14, RPL22, RPL32, RPS27, RPL41, RPS10, RPLP2, RPL34, RPS23, RPL37, RPL38, RPS26, RPS27A, RPS21, TOMM7, RPS29, RPS19, RPL36, RPL14, RPS12, RPS24, RPS25, RPL27, RPL30, PTMA, RPS15A, RPL31, RPS13, RPS28, UBA52

Column: mmc2.xlsx-CD4_EM-M5
Genes (30): PTPRCAP, ITGB2, EMP3, MYL12A, HLA-C, UBC, SRGN, HLA-F, IL2RG, LY6E, PLAAT4, CST7, PSMB9, GZMA, GZMK, PSME1, CD99, CD74, HLA-A, CD81, MYL6, HLA-B, HLA-E, B2M, SH3BGRL3, CTSW, CCL5, CYBA, CD3E, HCST

Column: mmc2.xlsx-CD4_EM-M6
Genes (17): TAGLN2, MYH9, LGALS1, CALM1, IL32, VIM, ANXA1, S100A10, S100A11, SH3BGRL3, S100A4, FXYD5, S100A6, CRIP1, AHNAK, IFITM2, CD52

Column: mmc2.xlsx-CD4_EM-M7
Genes (12): CD74, CST7, GZMK, PLEK, HCST, DUSP2, CTSW, HLA-DRA, CCL4, CCL5, CYBA, GZMA

Column: mmc2.xlsx-CD4_EM-M8
Genes (25): NKG7, LGALS1, ABHD17A, CTSW, IL2RB, CX3CR1, CCL5, RAP1B, ITGB2, CCL4, CYBA, GZMM, GNLY, PRF1, PLEK, LITAF, GZMH, GZMB, CST7, EFHD2, FGFBP2, GZMA, HOPX, SPON2, TYROBP

Column: mmc2.xlsx-CD4_EM-M9
Genes (38): RPL7, RPL9, RPL3, RPL24, RPL13A, RPL29, RPL12, RPS9, RPL23A, TPT1, RPS2, RPL17, RPL21, RPL10A, RPL8, RPL27, RPS19, RPL27A, EEF2, RPL4, RPS11, RPS6, RPL35, RPS20, RPS16, RPLP2, RPL18A, RPS25, RPS27A, RPL26, RPL31, RPL13, RPL15, RPS3A, RPS10, RPS18, RPS23, RACK1

Column: mmc2.xlsx-CD4_EM-M10
Genes (36): RACK1, RPL18, RPL14, BTF3, RPS12, PABPC1, RPL10A, RPS19, RPL15, RPS2, RPL29, NACA, RPL37A, RPL19, RPL17, RPL7, RPL8, EEF1B2, EEF1G, EEF1D, RPS5, RPL7A, EEF2, RPS4X, RPL6, RPS3A, NPM1, RPL10, RPL3, HNRNPA1, RPLP1, RPS3, KLRB1, EEF1A1, RPLP0, RPSA

Column: mmc2.xlsx-CD4_EM-M11
Genes (72): RPS3, RPS12, RPS14, UBA52, RPL5, RPL13A, RPL35, RPL17, RPL22, EEF1G, RACK1, RPS23, RPL14, NACA, RPL8, RPS4X, RPS13, RPL30, RPL21, RPS15, RPS27A, RPS25, RPL9, RPL37A, RPS29, RPSA, RPS15A, FAU, RPL10, RPL10A, RPL36, RPL12, RPLP2, RPL31, EEF1D, BTF3, RPS10, RPS19, RPS3A, RPL24, FTH1, RPL7A, RPL37, RPS8, RPL18A, RPL26, EEF1A1, RPS26, RPL11, EEF1B2, RPS28, RPL6, RPS27, RPL23A, RPL13, RPL7, RPL41, RPS16, RPL35A, RPS9, RPL19, RPL28, RPL29, RPL32, TOMM7, PABPC1, RPS7, RPS2, RPS24, RPL18, RPL3, RPS5

Column: mmc2.xlsx-CD4_EM-M12
Genes (17): RAC2, FYB1, LTB, IFITM2, H3-3A, PTMA, CNN2, FXYD5, ARHGDIB, IFITM1, RPS20, SERF2, CD52, TMSB10, ATP5F1E, TMSB4X, COTL1

Column: mmc2.xlsx-CD4_EM-M13
Genes (20): SH3BGRL3, IFITM2, TMSB10, TMSB4X, LTB, CALM1, LGALS1, S100A10, IL32, GAPDH, IFITM1, CD52, PFN1, S100A6, S100A4, MYL12A, KLRB1, IL7R, S100A11, ATP5F1E

Column: mmc2.xlsx-CD4_EM-M14
Genes (26): ZFP36, HLA-DRB1, TYROBP, SAT1, S100A6, ALDOA, FTH1, LST1, HLA-DRA, COTL1, FTL, NCF1, CTSS, LYZ, BRI3, UQCRC1, GPX1, GSTP1, CD74, HLA-DPA1, S100A9, HLA-DPB1, SELL, PSAP, CST3, S100A8

Column: mmc2.xlsx-CD4_EM-M15
Genes (43): ARGLU1, CELF2, MACF1, ANKRD12, ZFP36L2, IL7R, ZEB2, TXNIP, FUS, SYNE2, CCDC88C, MBNL1, STK38, HLA-E, ANKRD44, COX4I1, PTPRC, SUMO2, SESN3, KLF2, BTG1, HLA-DPB1, NKTR, RIPOR2, N4BP2L2, SYNE1, SRSF9, RESF1, FOXP1, SMG1, PNISR, HLA-DRA, CD74, SMCHD1, PRKCH, RSRP1, HLA-DPA1, ATP8B2, RNF213, RORA, SPG7, DDX17, SRSF11

Column: mmc2.xlsx-CD4_Naive-M1
Genes (9): CNN2, CFL1, IFITM2, ARPC1B, CORO1A, ACTG1, ACTB, PFN1, RAC2

Column: mmc2.xlsx-CD4_Naive-M2
Genes (11): SLC2A3, TSC22D3, JUN, TNFAIP3, FOS, CD69, JUNB, EIF1, DUSP1, KLF6, JUND

Column: mmc2.xlsx-CD4_Naive-M4
Genes (18): HLA-B, HLA-E, IFITM1, IL2RG, LTB, PTPRC, RPS26, HLA-C, ITM2B, IL7R, IL32, CD3E, PSME1, CD52, HLA-A, B2M, RPS2, TXNIP

Column: mmc2.xlsx-CD4_Naive-M5
Genes (31): RPS21, RPS23, RPS27, RPL23A, RPS25, RPL27, RPS15A, RPL24, RPL37A, RPL35, RPL26, RPS28, RPS13, RPL31, RPL12, RPS24, RPL34, RPL36, FAU, RPLP2, RPL38, RPS15, RPL30, RPL35A, RPL37, RPL22, RPL41, RPL9, RPS29, RPL28, RPL39

Column: mmc2.xlsx-CD4_Naive-M6
Genes (38): RPS27A, EEF1D, RPS15A, RPL26, RPL7A, RPS3A, RPL10, RPS8, RPL6, RPL12, RPL14, RPL18A, RPL19, RPL30, RPL35, IL32, FAU, RPL5, RPS26, RPL34, RPS15, RPS12, RPL32, RPL18, RPS13, RPS23, RPL8, RPL35A, RPS7, RPL24, RPS24, RPS2, RPL22, RPL28, RPL11, NACA, RPL29, RACK1

Column: mmc2.xlsx-CD4_Naive-M7
Genes (47): RPS10, RACK1, RPS15, FAU, RPL6, RPLP1, RPL28, RPS3A, RPL29, RPL32, RPL15, RPL14, RPS14, RPL18, EEF2, RPL7A, RPL19, RPS11, NACA, RPS26, RPSA, RPL35, IL32, RPS23, RPS27A, RPL13, RPL10, RPL18A, RPLP0, RPL10A, RPL5, RPS5, RPS2, RPS8, RPS7, RPL11, EEF1A1, RPL12, RPS13, RPL8, EEF1B2, RPS4X, EEF1G, RPS3, RPS12, EEF1D, RPS19

Column: mmc2.xlsx-CD4_Naive-M8
Genes (28): RPL26, TPT1, RPS25, RPL10A, RPS6, RPS18, RPS19, RPL27A, RPL15, RPLP2, RPS3A, RPL21, RPL13A, RPL9, RPL35, RPL18A, RPL23A, RPS2, RPS16, RPS27A, RPS9, RPL3, RPL17, RPL4, RPS20, RPL27, RPL13, RPL7

Column: mmc2.xlsx-CD4_Naive-M9
Genes (27): RPS24, RPS27A, RPS6, TMSB10, CD52, LTB, RPS18, RPS25, PTMA, RPSA, RPS2, RPLP0, RPL26, RPS12, RPS3A, RPL9, RPS14, TMSB4X, UBA52, EEF2, RPL27, S100A6, RPLP2, RPLP1, RPL17, RPL23A, RPL21

Column: mmc2.xlsx-CD4_Treg-M1
Genes (14): MT-ND2, MT-CO1, MT-ND1, MT-ND5, MT-ND3, MT-CYB, MT-ND6, TXNIP, MT-CO2, MT-ND4, MT-ATP8, MT-ATP6, MT-ND4L, MT-CO3

Column: mmc2.xlsx-CD4_Treg-M2
Genes (26): NFKBIA, ZFP36L2, BTG2, ZFP36, EIF1, CD69, BTG1, UBC, JUNB, IER2, TNFAIP3, FTH1, FOSB, KLF6, DUSP1, TSC22D3, DNAJB1, TUBA1A, GADD45B, CXCR4, FOS, JUND, JUN, H3-3B, SAT1, KLF2

Column: mmc2.xlsx-CD4_Treg-M3
Genes (20): ACTG1, PTPRCAP, CORO1A, ACTR3, CFL1, ARHGDIB, UCP2, PPIA, LCP1, COTL1, GAPDH, ARPC1B, CLIC1, ZYX, ARPC2, RAC2, MYL6, ACTB, PFN1, CNN2

Column: mmc2.xlsx-CD4_Treg-M4
Genes (22): S100A4, IL32, ANXA2, FAU, SH3BGRL3, S100A6, CD52, TMSB4X, S100A10, VIM, FTH1, S100A11, GAPDH, ANXA1, EMP3, AHNAK, TMSB10, MYL6, CALM1, CRIP1, TAGLN2, LGALS1

Column: mmc2.xlsx-CD4_Treg-M5
Genes (42): RPL28, MT-ND3, PFDN5, RPS25, RPL21, RPS14, RPL22, RPS27, RPLP2, RPS27A, FAU, RPS15, RPS18, RPS28, RPS16, RPL38, RPL15, RPS20, RPS2, COMMD6, RPS8, EIF1, RPL37, RPL23A, RPL35A, RPS26, RPS12, RPL41, TPT1, RPL39, RPS29, RPL31, RPL36, RPL26, RPS11, RPL37A, RPS15A, RPS21, RPS24, RPL34, RPL35, RPL30

Column: mmc2.xlsx-CD4_Treg-M6
Genes (47): LGALS3, TSC22D3, CD52, CD74, RAC2, STAT1, PPDPF, FOXP3, UBC, CD3E, PBXIP1, B2M, ITGB1, ALOX5AP, LSP1, HLA-DRB5, LTB, ARHGDIB, EMP3, HLA-C, SH3BGRL3, ISG20, CD3D, CD99, IL2RG, PSME1, IL2RA, IL32, HLA-B, HLA-E, SELPLG, OAZ1, CYBA, CCR4, HLA-A, FTL, TLE5, PTPRCAP, CD27, HLA-DRB1, HLA-DPA1, FTH1, GBP5, FXYD5, HLA-DRA, HLA-DPB1, UCP2

Column: mmc2.xlsx-CD4_Treg-M7
Genes (31): GMFG, COX6B1, CD52, TLE5, LIMD2, GAPDH, RPL26, SERF2, ARHGDIB, ATP5F1E, EVL, S100A4, TMSB4X, PFN1, SUB1, LSP1, H3-3A, RPL27A, S100A6, MYL6, LGALS1, TMSB10, RAC2, UCP2, ANXA2, HMGN2, S100A10, PSMB8, PPIA, PTPRCAP, VIM

Column: mmc2.xlsx-CD4_Treg-M8
Genes (50): EEF2, RPL26, TPT1, RPL6, UBA52, RPS2, RPL32, RPL18A, RPS14, RPSA, RPS25, RPS5, RPL23A, RPL10A, FAU, RPL3, RPL13A, LTB, RPL35A, RPS19, RPL17, RPL15, RPL8, RPL27A, RPS11, EEF1B2, EIF3L, RPS10, RPL21, RPL7, RPL4, RPL35, RPL37A, RPL5, EEF1A1, RPS3, RPS23, RPS16, EEF1G, RPS9, RPS18, RPS20, RPL34, RPL13, RPLP2, RPS6, RPL27, RPS3A, RPL9, RPS27A

Column: mmc2.xlsx-CD4_Treg-M9
Genes (62): IRF1, STAT1, PTPRCAP, RPS25, BTG1, N4BP2L2, TTN, STAM, FOXP1, FOXP3, ANKRD44, KLF2, IL32, DDX17, PPDPF, SRSF11, ARGLU1, UCP2, IL2RA, GBP5, SF1, ETS1, ZNF638, ISG20, MATR3, SELL, IKZF2, IQGAP1, RPS27A, SAT1, RPS26, USP15, FUS, PTMA, PRDM1, OAZ1, RPS2, MBNL1, UBC, CASP8, PARP15, SMCHD1, DPYD, FTL, TSC22D3, RESF1, MT-ND2, JUND, SYNE2, VAV3, RSRP1, TXNIP, ZFP36L2, PTPRC, HLA-E, BTG2, RPS10, CLIC1, IL10RA, GBP1, PCNX1, NKTR

Column: mmc2.xlsx-CD4_Treg-M10
Genes (86): RPS16, RPS12, RPL32, RPL5, RPS10, RPL17, RPL12, RACK1, EEF2, RPL22, PABPC1, RPL10, RPS15A, RPS15, RPS23, RPL29, EEF1D, RPS28, MT-ND3, RPL35A, RPS26, RPL7A, RPLP0, RPL14, RPL7, PPDPF, RPS4X, RPL10A, RPL8, LDHB, RPLP1, EEF1A1, RPS3, RPS25, RPL37, RPL18A, EIF3K, RPL31, RPS2, RPL23A, RPS27A, RPL9, BTG1, RPL39, RPS4Y1, RPLP2, RPL18, BTF3, RPL24, IFITM1, RPS7, RPSA, RPS9, RPS13, NOP53, NPM1, FAU, H3-3B, EEF1G, GAPDH, RPS8, RPL28, RPL41, RPL11, RPL19, RPL35, RPL21, RPS3A, RPL13, RPS14, FTL, RPS18, RPS19, PFDN5, RPS24, TCF7, PTMA, RPL26, RPS5, RPL6, NACA, RPL37A, RPL30, NME1-NME2, C12orf57, EEF1B2

Column: mmc2.xlsx-CD8_CM-M2
Genes (11): COTL1, HLA-DQA1, HLA-DRB5, CD74, CCL4, HLA-DRB1, HLA-DPB1, PLAAT4, HLA-DRA, HLA-DPA1, FYN

Column: mmc2.xlsx-CD8_CM-M3
Genes (26): ZFP36L2, H3-3B, JUND, IER2, BTG2, FTH1, DUSP1, CXCR4, IL7R, DUSP2, JUN, PPP1R15A, BTG1, KLF2, CD69, TNFAIP3, FOS, KLF6, JUNB, TXNIP, ZFP36, DNAJB1, FOSB, EIF1, NFKBIA, TSC22D3

Column: mmc2.xlsx-CD8_CM-M4
Genes (22): ARPC2, CLIC1, RAC2, CORO1A, ACTB, LCP1, PPIA, CFL1, ARHGDIB, CNN2, MYL12A, TMSB4X, PTPRCAP, ARPC1B, GAPDH, SH3BGRL3, ACTR3, TMSB10, MYL6, COTL1, ACTG1, PFN1

Column: mmc2.xlsx-CD8_CM-M5
Genes (26): ITGB1, MYH9, KLF6, S100A4, CRIP1, RPL26, SERF2, S100A10, LGALS1, SH3BGRL3, S100A11, FLNA, TAGLN2, LTB, ANXA1, VIM, TMSB4X, EMP3, PLP2, CD52, CALM1, AHNAK, S100A6, TMSB10, ATP5F1E, FXYD5

Column: mmc2.xlsx-CD8_CM-M6
Genes (14): HCST, CCL5, GZMA, LITAF, GZMK, FYN, LYAR, ITGA4, CD81, APOBEC3G, PLAAT4, GBP5, PTPRCAP, PRF1

Column: mmc2.xlsx-CD8_CM-M7
Genes (26): CD81, GZMH, KLRG1, GZMM, HCST, PLEK, GBP5, GZMA, PTPRC, CTSC, CST7, CCL5, SRGN, ITGA4, PRF1, PTPRCAP, GZMK, CCL4, CX3CR1, PLAAT4, FGFBP2, DUSP2, LYAR, NKG7, CMC1, EFHD2

Column: mmc2.xlsx-CD8_CM-M8
Genes (35): RPL35A, RPS26, RPL9, RPS24, RPS21, RPLP2, RPS15, RPS15A, RPL22, RPL26, RPL38, RPL36, RPL31, RPL41, RPL34, FAU, RPS27, RPS14, RPS25, RPL27, RPS29, RPS23, RPS19, RPL37, RPS12, RPL39, RPL36A, RPL35, RPL24, PABPC1, RPL30, RPL27A, RPS28, RPL37A, RPL23A

Column: mmc2.xlsx-CD8_CM-M9
Genes (33): IL32, LTB, ATP5F1E, HLA-A, EMP3, MYL12B, PSME1, MYL12A, GNLY, CD2, IL2RG, IFITM1, HLA-B, ITM2B, PTPRCAP, CD3E, CALM1, HLA-E, CLIC1, IFITM2, UBC, LY6E, B2M, FTH1, PTMA, PSMB9, CYBA, FTL, CTSW, SH3BGRL3, STAT1, HLA-F, HLA-C

Column: mmc2.xlsx-CD8_CM-M10
Genes (53): SLC25A6, RPL3, RPL26, EEF2, RPS18, RPL23A, RPL27A, RPLP2, RPS16, RPL27, RPL37A, RPS3A, RPS20, RPL13, RPS2, PNRC1, RACK1, EEF1G, EEF1B2, RPL24, RPL7, RPL10A, RPL17, RPL18A, RPS27A, RPL15, RPS11, RPS23, RPS25, EEF1A1, PFDN5, RPS3, RPS19, RPL35, GIMAP7, RPL29, RPS26, UBA52, HLA-B, RPL9, RPS10, NACA, RPL21, RPS28, RPS9, RPS14, RPL6, RPS6, RPS15A, RPS5, RPL4, TPT1, RPL13A

Column: mmc2.xlsx-CD8_CM-M11
Genes (34): VIM, H3-3A, PIM1, SERF2, RAC2, LGALS1, COTL1, GSTK1, TMSB10, FXYD5, EVL, SH3BGRL3, CD52, TMSB4X, S100A4, GAPDH, ATP5F1E, ALOX5AP, TLE5, MYL6, PTMA, EMP3, S100A6, IFITM2, ARHGDIB, LTB, OAZ1, ITGB1, ARPC3, MYL12B, FYB1, ZNF683, IFITM1, PPIA

Column: mmc2.xlsx-CD8_CM-M12
Genes (92): RPS19, BTF3, NOP53, NME1-NME2, RPS27, FAU, RPS27A, SELL, LDHB, RPL36, RPL9, RPS12, RPL18A, RPS10, FXYD5, RPS14, RPS5, RPL29, RPL22, RPL28, RPL26, RPL5, LTB, RPS3, RPL10A, NACA, EEF1G, RPS6, RPL8, RPL37, MAL, COX4I1, RPS15A, RPS26, RPSA, RPL23A, EEF1B2, RPL32, RPL36AL, FTL, RPS7, EEF1D, RPL27, RPL10, RPS25, RPL12, RACK1, RPL38, SLC25A6, RPL7A, RPL19, RPLP0, RPS4X, RPS23, RPS2, RPS4Y1, RPL41, RPS9, RPL11, EEF2, RPS28, RPS15, RPL18, PFDN5, RPL14, RPL24, RPS13, NOSIP, RPS11, RPS29, RPS16, RPL39, RPL6, GAPDH, RPL35A, RPL21, RPL30, RPS8, RPS24, RPLP2, EEF1A1, RPL37A, RPLP1, RPL34, RPS3A, RPL35, RPL17, UBA52, NPM1, RPL31, RPL7, RPL15

Column: mmc2.xlsx-CD8_CM-M13
Genes (23): SLC2A3, JUNB, EIF1, GIMAP7, HOOK2, TXNIP, IER2, H3-3B, SARAF, RPS2, KLF2, CD69, ZFP36L2, GNLY, TNFAIP3, DNAJB1, IL7R, PARP8, IL32, DUSP2, TSC22D3, BTG1, ZNF331

Column: mmc2.xlsx-CD8_CM-M14
Genes (35): CD7, N4BP2L2, ETS1, SYNE2, VPS13C, DDX17, MYBL1, PRF1, CAST, CD63, LY6E, PNRC1, ATM, GZMB, IFITM1, FYN, PARP8, ANKRD12, GLS, RESF1, SYTL2, BCLAF1, BTG2, SYNE1, FXYD2, SF1, FUS, IFITM2, HOPX, KLRD1, CTSW, CCNL1, NR4A2, GNLY, FTL

Column: mmc2.xlsx-CD8_EM-M2
Genes (17): FOS, DUSP1, DUSP2, KLF6, BTG1, KLF2, JUNB, CXCR4, NFKBIA, ZFP36, JUN, EIF1, TNFAIP3, JUND, CD69, TSC22D3, ZFP36L2

Column: mmc2.xlsx-CD8_EM-M3
Genes (37): RPL22, RPL30, RPS24, RPL24, RPL38, RPS15A, RPS15, RPS2, RPS28, RPL14, RPS12, RPS21, RPL26, RPL35A, RPL39, RPL35, RPL41, RPS19, RPL37A, RPS27, RPS23, RPS29, RPL32, RPS25, RPS26, RPL9, RPS5, RPL37, FAU, RPS27A, RPS3A, RPS14, RPL23A, RPL36, RPLP2, RPL34, RPL21

Column: mmc2.xlsx-CD8_EM-M4
Genes (23): GZMA, IL32, MYL12A, TMSB4X, CORO1A, CLIC1, CRIP1, ACTB, ARPC1B, ARPC2, SH3BGRL3, S100A6, PTPRCAP, CFL1, ARHGDIB, TMSB10, S100A4, PFN1, MYL6, CD52, ACTG1, RAC2, HCST

Column: mmc2.xlsx-CD8_EM-M5
Genes (21): IFITM2, PFN1, S100A4, SH3BGRL3, RPL27, S100A10, CFL1, SERF2, CD52, IFITM1, TMSB4X, TMSB10, PTMA, CRIP1, PPIA, HCST, UBA52, OAZ1, S100A6, RPL27A, IL32

Column: mmc2.xlsx-CD8_EM-M6
Genes (24): FCGR3A, CTSW, CD52, GZMH, EFHD2, CYBA, GZMB, LGALS1, GZMA, SRGN, SPON2, NKG7, TYROBP, GNLY, KLRD1, PRSS23, CCL4, FGFBP2, CCL5, IFITM2, CST7, IFITM1, HOPX, PRF1

Column: mmc2.xlsx-CD8_EM-M7
Genes (32): RPL21, RPLP1, RPL27A, RPS16, RPLP0, RPL29, RPS19, RPS5, RPL23A, RPS9, RPS2, RPL26, TPT1, RPS10, RPS23, RPL3, RPL9, RPL10A, RPLP2, RPL35, RPS25, RPL37A, RPS18, RPL17, RPL18A, RPL4, UBA52, RPS6, RPL13, RPL27, RPL13A, EEF1A1

Column: mmc2.xlsx-CD8_EM-M8
Genes (34): IL32, FUS, B2M, HCST, HLA-C, IL2RG, PSME1, ARGLU1, PNISR, S100A4, GZMK, HLA-E, HLA-DPA1, CST7, CCL5, PTPRCAP, DDX17, EMP3, DUSP2, UBC, CD99, CTSW, GZMA, HLA-DRB1, ITGB2, CYBA, HLA-A, N4BP2L2, LUC7L3, SH3BGRL3, HLA-DRA, CD3D, CD74, HLA-B

Column: mmc2.xlsx-CD8_EM-M9
Genes (24): RPS14, RPS5, RPSA, RPL10A, NPM1, RPLP2, EEF1G, RPL6, UBA52, RPS2, RACK1, EEF2, EEF1A1, RPL17, RPLP1, RPS10, RPLP0, RPL7, EEF1B2, RPL15, RPS12, RPL9, RPL28, RPL4

Column: mmc2.xlsx-CD8_EM-M10
Genes (35): RPS25, RPS26, RPLP2, RPS3A, RPS10, RPL28, RPS7, RPS14, RACK1, RPL29, RPL23A, RPS15A, RPS24, RPL35, RPL37, RPL24, RPL6, RPL35A, RPL14, RPL18A, RPL34, RPL30, RPS23, RPS13, RPL26, RPL32, FAU, RPS3, RPL12, RPL8, RPS27A, RPS12, RPL9, RPS15, RPS4X

Column: mmc2.xlsx-CD8_EM-M11
Genes (48): RPS4X, RPL12, RPS5, EEF1B2, RPL32, RPS15, FAU, RPS7, RPL22, RPS13, RPL5, RPL6, RPL24, RPLP0, RPL29, RPS8, RPL7, RPS27A, RACK1, RPL7A, RPL8, RPL9, RPS12, RPS3, RPS2, NACA, RPL30, RPS25, FTL, RPS19, RPL10, RPS3A, RPS10, RPL19, RPS26, RPL11, EEF1D, RPLP2, RPS23, RPLP1, RPL21, RPL18, RPL14, RPSA, RPL18A, RPS24, RPL28, RPS14

Column: mmc2.xlsx-CD8_Naive-M1
Genes (14): MT-ND2, MT-ND3, MT-CO3, MT-ND4L, MT-ATP8, MT-CYB, MT-ND1, MT-ND5, MT-CO2, MT-ND4, MT-ATP6, PTPRC, MT-CO1, MT-ND6

Column: mmc2.xlsx-CD8_Naive-M2
Genes (15): DUSP1, KLF2, TSC22D3, EIF1, JUN, ZFP36L2, CD69, H3-3B, ZFP36, CXCR4, JUNB, TNFAIP3, JUND, FOS, SLC2A3

Column: mmc2.xlsx-CD8_Naive-M3
Genes (16): ARPC1B, ACTG1, ARPC2, CFL1, PTPRCAP, CNN2, MYL6, COTL1, MYL12A, CORO1A, ACTB, ACTR3, LCP1, PFN1, CD7, RAC2

Column: mmc2.xlsx-CD8_Naive-M4
Genes (32): RPL37, RPS15A, RPL27, RPL24, RPL22, RPS28, RPL39, RPL32, RPS16, RPLP2, RPL38, TMSB4X, TMSB10, RPL27A, RPS29, RPL21, RPL34, RPS25, UBA52, RPL41, RPL37A, RPS27, RPS21, RPS26, RPL36, RPL9, RPL36A, RPL28, RPL35, RPL35A, RPL23A, RPL31

Column: mmc2.xlsx-CD8_Naive-M5
Genes (26): TXNIP, HLA-A, HLA-C, CD99, IL32, GNLY, CCL5, PSME1, CYBA, LTB, ITM2B, STAT1, NKG7, IFITM1, CALM1, IL7R, CTSW, S100A4, TMSB4X, CD74, HLA-B, SH3BGRL3, PRF1, B2M, MYL12A, HLA-E

Column: mmc2.xlsx-CD8_Naive-M6
Genes (33): RPL35A, RPL37, RPS15A, RPS23, RPS24, RPL38, RPL26, RPS25, RPL22, RPL28, RPS27A, RPL11, RPL18A, RPS21, RPL14, RPS5, TMSB10, RPL19, RPS29, RPS8, RPS13, RPL24, RPL32, FAU, RPL34, RPS15, RPL12, RPS3A, RPS27, RPL31, RPL30, RPL18, NACA
